Paper: PMC6126698
Gene lists read by software from the paper's tables and supplementary files (Rummagene). Names were converted to human gene symbols, whatever the organism studied; row order is not kept.

Column: oncotarget-09-32507.nxml--miR-193b
Caption: up-regulated. Differentially expressed genes maximally down- or up-regulated are listed in Tables 1 and **2**  Genes showing enhanced differential expression in A375 cells after transfection with miR-193b, miR30c-1* or miR-576-5pGeneLOC647315MGC24103STMN3DKK1NDUFB5DPYSL3EWSR1LOC729009MIR1978LOC728499CBX2ARL5AFST
Genes (12): CD55, CTXN1, IGFBP3, IL1A, KRT6B, RDH5, SLC22A4, SPP1, STC1, TAGLN3, TCN1, VGF

Column: oncotarget-09-32507.nxml--miR-576-5p
Genes (12): AMMECR1, ARNT2, ATP9A, CANX, EWSR1, GLYR1, LOC100129098, MRPS35, NDUFB5, RPS23, TPD52L2, UHMK1

Column: oncotarget-09-32507.nxml--Unnamed_4
Genes (8): ARL5A, CBX2, DKK1, DPYSL3, EWSR1, FST, NDUFB5, STMN3
